Gene lists read by software from the paper's tables and supplementary files (Rummagene). Names were converted to human gene symbols, whatever the organism studied; row order is not kept.

Genes (10): CTLA4 NCAM1 CD19 CD8A CD14 SELL CD28 CD4 B3GAT1 CD160
Column: pone.0211927.s003.docx-0-mAb_Name
Caption: X software (TreeStar Inc.). A complete overview about antibody clones and used panels, see **S1 Table**  Antibody panel for T cell subsets.(DOCX)  Click here for additional data file

Paper: PMC6374018
